Paper: PMC5241818
Gene lists read by software from the paper's tables and supplementary files (Rummagene). Names were converted to human gene symbols, whatever the organism studied; row order is not kept.

Column: ncomms14049-s4.xlsx-Sheet1-Unnamed_1; ncomms14049-s4.xlsx-Sheet1-Unnamed_5
Caption: Supplementary Data 3Cluster-specific genes from all 10 cluster of 68k PBMCs, and 3 clusters identified within myeloid cells (cluster 9)
Genes (807): A4GALT, ABCA1, ABCC3, ABHD1, ABI3, ACRBP, ACSS3, ACTB, ACTG1, ACTG2, ADAM15, ADAMTS2, ADAMTS5, ADAMTS7, ADAP2, ADGRG1, ADRA2B, AFDN, AGAP3, AGTRAP, AHCTF1, AIF1, AIRE, AKAP19, AKR1C3, ALDH4A1, ALOX12, ALOX5AP, ANKRD11, ANKRD34B, ANKRD9, ANPEP, ANXA1, AOAH, APLP2, APOBEC3A, APOBEC3G, APOBR, APP, AQP10, AQP8, ARAP1, ARG1, ARHGAP18, ARHGAP24, ARHGAP6, ARHGEF10L, ARHGEF28, ARHGEF40, ARID3A, ARPC1B, ARRDC5, ARSD, ASCL2, ASGR1, ASGR2, ASIP, ATP2A2, ATP6V0A1, AURKC, AXIN2, B2M, BANK1, BCAN, BCAR1, BCL2L1, BEND2, BLTP1, BLVRB, BRI3, BST1, BTG1, BTNL8, C19orf33, C1QA, C1QB, C1QC, C1S, C1orf115, C1orf21, C8orf88, CA2, CABP5, CACNA1H, CALD1, CALHM6, CAPG, CARD19, CAST, CATSPER1, CAVIN2, CAVIN3, CBLN3, CCDC88B, CCL3, CCL4, CCL5, CCR10, CD14, CD151, CD160, CD163, CD209, CD247, CD300A, CD300E, CD300LB, CD36, CD37, CD4, CD40, CD52, CD63, CD68, CD7, CD74, CD79A, CD79B, CD8A, CD8B, CD9, CD93, CDA, CDH1, CDKN1A, CEACAM3, CEBPA, CEBPD, CFAP92, CFD, CFP, CHST13, CHST8, CIITA, CIMAP1B, CLCN4, CLDN16, CLDN22, CLDN5, CLEC10A, CLEC1B, CLEC3B, CLEC4C, CLEC4D, CLEC4E, CLEC4G, CLIC1, CLIC3, CLMN, CLU, CMKLR1, CMTM2, CMTM5, COMMD9, COTL1, CPVL, CRISPLD1, CRISPLD2, CRYBB3, CSDC2, CSF3R, CST3, CST7, CTDSPL, CTSA, CTSS, CTSW, CTSZ, CTTN, CUX2, CXCL10, CXCR2, CXXC5, CYB561A3, CYBA, CYBB, CYP1B1, CYP27A1, DAB2, DBT, DEFB1, DERL3, DMRT2, DMTN, DNAH7, DNAJC28, DNASE1L3, DOCK5, DRC7, DTX2, DUSP1, DUSP2, EAF2, EDEM3, EFHD2, EGFL7, EHBP1L1, EHD2, EHD3, EIF3B, ELANE, EMILIN2, ENKUR, ENTPD1, EPDR1, EPHB2, EPHB4, EPOP, EREG, ESAM, ESPL1, EVC2, F13A1, F2RL3, FAM124A, FAM20C, FAXDC2, FBN1, FCAR, FCER1A, FCER1G, FCER2, FCGR1A, FCGR3A, FCGRT, FCN1, FCRL6, FERMT3, FES, FGF2, FGFBP1, FGFBP2, FGFR4, FGR, FIRRM, FLNA, FOLR2, FOLR3, FOS, FOSB, FPR1, FREY1, FRMD3, FSTL1, FSTL3, FTH1, FTL, FUOM, FXYD4, FXYD6, FZD2, G0S2, GALNT15, GALNT7, GAS2L1, GFI1B, GGA1, GIGYF2, GLB1L2, GLT1D1, GMPR, GNAZ, GNG11, GNLY, GP1BA, GP2, GP6, GP9, GPX1, GRAP2, GRHL1, GRIK4, GRIK5, GRK4, GRN, GSN, GSTA1, GSTO1, GSTP1, GZMA, GZMB, GZMH, GZMK, GZMM, H2AC6, H2BC11, H2BC12, H3-3B, HBA1, HBEGF, HBG1, HBG2, HCK, HCST, HERC3, HES1, HES4, HES5, HGD, HK3, HLA-A, HLA-B, HLA-C, HLA-DMA, HLA-DMB, HLA-DOB, HLA-DPA1, HLA-DPB1, HLA-DQA1, HLA-DQA2, HLA-DQB1, HLA-DRA, HLA-DRB1, HLA-DRB5, HLX, HMOX1, HNMT, HOMER3, HOPX, HOXA3, HOXA4, HP, HPDL, HVCN1, ID1, ID2, ID3, IER2, IER5L, IFI27, IFI30, IFITM2, IFITM3, IGFBP7, IGLL5, IGSF6, IL17A, IL17RA, IL1B, IL1RN, IL2RB, IL32, IL3RA, ILK, INKA2, INPP5A, IQGAP2, IRF7, IRF8, ISG15, ITGA2B, ITGAM, ITGB3, ITGB5, ITM2C, ITSN1, JAM3, JCHAIN, JUN, JUNB, JUND, KAT2B, KCNE3, KCNJ4, KCNK17, KDM4B, KIAA0513, KIAA0930, KIFC3, KIR3DL2, KLF6, KLRB1, KLRC1, KLRC2, KLRD1, KLRG1, KRABD1, KRT5, LAIR2, LAT2, LCN2, LDHB, LEFTY1, LEMD3, LGALS1, LGALS12, LGALS2, LGALS3, LGALSL, LIG3, LILRA4, LILRB2, LILRB4, LILRB5, LIMS1, LMNA, LMTK1, LRFN4, LRGUK, LRMDA, LRP1, LRP3, LRRC25, LRRC26, LRRTM2, LSMEM1, LST1, LTB, LTBR, LY6G6F, LY86, LYAR, LYL1, LYPD2, LYVE1, LYZ, M1AP, MAFB, MAFG, MANSC4, MAP1A, MAP3K3, MAP3K7CL, MAPKAPK2, MARCO, MARVELD1, MATK, MAX, MBOAT2, MCEMP1, MCUR1, MEF2C, MEFV, MEIS1, METRNL, METTL25, MFSD1, MGLL, MIDN, MITF, MLC1, MMD, MPEG1, MPIG6B, MPO, MPP1, MROH1, MS4A1, MS4A6A, MS4A6E, MS4A7, MT-ATP6, MT-CO1, MT-CO2, MT-CO3, MT-CYB, MT-ND1, MT-ND2, MT-ND4, MTCL1, MTPN, MXD4, MYBL2, MYCL, MYEOV, MYL6, MYL9, MYLK, MYO9B, MYOM2, MZB1, NACA2, NAT16, NCF1, NCF2, NCOA4, NCR3, NCS1, NDST1, NECAB2, NECTIN2, NEURL1B, NEXN, NFAM1, NFE2, NFKBIA, NIBAN2, NICOL1, NIPAL2, NKD2, NKG7, NLRP12, NOL3, NPC2, NPTX2, NRG1, NRGN, NT5C3A, NTM, NUP214, NXN, OASL, OAZ1, ODC1, OGFRL1, OPHN1, P2RY12, PAH, PARD3, PARPBP, PARVB, PATL2, PBX1, PCDHB5, PDGFA, PDLIM1, PDZD2, PDZK1IP1, PER1, PF4, PF4V1, PFN1, PGRMC1, PHC2, PID1, PILRA, PLAAT1, PLAAT3, PLAC8, PLAUR, PLCB4, PLD4, PLEK, PLEKHM2, PLEKHO1, PLPP5, PLXNB2, PLXND1, PMAIP1, POU2AF3, POU2F2, PPBP, PPIF, PPM1F, PPP1R14A, PPP1R14B, PPP1R27, PPP2CB, PRAM1, PRF1, PRKAR2B, PRSS1, PRSS23, PRSS3, PRSS57, PRTFDC1, PSAP, PSRC1, PTAFR, PTCRA, PTGDR, PTGDS, PTGR1, PTGS1, PTPN14, PTPN18, PTPRE, PTPRN, PTX3, PVALB, PYCARD, PYGL, RAB11FIP1, RAB13, RAB32, RAB9B, RAMP1, RAPGEFL1, RASGRP4, RASSF4, RBMS3, RBP7, RBPMS2, REN, RETN, RGS18, RGS6, RHOC, RILP, RNASE6, RNF175, RNF215, RORB, RPL10, RPL11, RPL13, RPL13A, RPL18A, RPL21, RPL3, RPL32, RPL34, RPL7, RPLP1, RPS12, RPS14, RPS18, RPS19, RPS2, RPS27, RPS27A, RPS3, RPS3A, RPS4X, RPS5, RPS6, RPS8, RRBP1, RTL8B, RUFY1, RUSC2, RXRA, S100A10, S100A11, S100A12, S100A4, S100A6, S100A8, S100A9, S100B, S1PR3, S1PR5, SAMD14, SAPCD2, SAT1, SATB2, SCARF1, SCGB1C1, SCN1B, SCO2, SCT, SELP, SEMA6B, SERINC4, SERPINA1, SERPINE1, SERPINF1, SETD1A, SEZ6, SFXN5, SH2D1B, SH3BGRL2, SH3BGRL3, SH3BP5L, SHD, SHROOM1, SIGLEC1, SIGLEC15, SIGLEC7, SIRPA, SIRPB2, SLC11A1, SLC15A3, SLC17A7, SLC17A9, SLC1A2, SLC1A7, SLC25A35, SLC38A8, SLC43A2, SLC46A2, SLC6A9, SLC7A7, SLCO5A1, SLFN14, SMIM5, SMOX, SMPD3, SNCA, SNX24, SPARC, SPATA46, SPHK1, SPI1, SPIB, SPON2, SPX, SRGN, ST14, STAB1, STAG3, STEAP1, STMN1, STX3, STXBP2, SYK, SYNGR1, SYTL3, TAC3, TAF13, TAGLN2, TAL1, TAMALIN, TBX21, TBXAS1, TCEAL5, TCFL5, TCL1A, TCL1B, TCN1, TENT5B, TESC, TFAP2E, TFEB, TFPI, TGFBI, THBS1, TIGD4, TIGIT, TIMP1, TIMP2, TKTL1, TLN1, TMEM150B, TMEM176A, TMEM176B, TMEM178A, TMEM210, TMEM40, TMEM8B, TMEM91, TMSB10, TMSB4X, TNFAIP2, TNFRSF17, TNFRSF18, TNFRSF1B, TNFSF4, TNNC2, TNNT1, TP53TG3, TPCN1, TPM1, TPM2, TPM4, TPP1, TPPP3, TPSAB1, TPST2, TPT1, TRAPPC3L, TREM1, TREML1, TRIM58, TRMT9B, TRPM2, TRPV4, TSC22D1, TSPO, TTC38, TTC7B, TUBA1C, TUBA4A, TUBB1, TWIST1, TYMP, TYROBP, UBE2C, UBE2M, UCN, UPK3A, UTF1, VCAN, VEGFA, VENTX, VIM, VMO1, VPREB1, VPREB3, VSIG4, VWF, WDR70, WLS, XCL1, XCL2, XPNPEP1, YWHAH, ZBTB38, ZCCHC17, ZCCHC18, ZCCHC24, ZDHHC1, ZFHX3, ZGLP1, ZMYND8, ZNF114, ZNF132, ZNF185, ZNF366, ZNF385D, ZNF467, ZNF470, ZNF547, ZNF562, ZNF618, ZNF683, ZNF697
